Paper: PMC6804035
Gene lists read by software from the paper's tables and supplementary files (Rummagene). Names were converted to human gene symbols, whatever the organism studied; row order is not kept.

Column: materials-12-03062.nxml--Sample
Caption: From **Table 4**  Crystallization, melting temperatures and enthalpies, and degree of crystallinity, and electrical resistivity of LDPE/HIPS blend and LDPE/HIPS/TWP composites. The standard deviation is based on at least three measurementsTm (°C)C0C2C6C10C15C20
Genes (5): C12orf57, C2, C6, PLAC8, TBXT
